Gene lists read by software from the paper's tables and supplementary files (Rummagene). Names were converted to human gene symbols, whatever the organism studied; row order is not kept.

Genes (58): CCL2 CHRNB1 CAVIN2 HELLS AQP1 BNC1 TNFAIP3 NHP2 TNFRSF21 ASF1B RRM1 CXCL1 CCK DNA2 DNAAF10 ACTA1 CCL7 EPHA2 CXCL10 DUSP9 CXCL5 FOSL1 CD93 MSLN PLAUR SINHCAF NGEF CCN1 GMNN EREG RRM2 TNC ORC1 NR4A1 CCN2 CDC6 ELL2 MCM3 ADORA2B PA2G4 PKIA SERPINE1 IER3 CD44 AURKA CD55 PRC1 THBD PTGS2 ECT2 MTM1 PDLIM1 FHL1 GJA1 IL33R DUSP1 RRP12 ACKR3
Column: NIHMS1541229-supplement-4.csv--RhoA_Up
Caption: lines. To more quantitively analyze this phenotype we generated a “Melanocyte Lineage” gene signature (**Table S3**)

Genes (47): ADORA2B CCL7 RBM38 MSLN PLAUR NGEF NFKBIZ RABGGTA NR4A1 NHP2 EREG CD93 CCL2 EPHA2 CCL5 TNC PDLIM1 FHL1 DUSP1 THBD ACTA1 CD44 ZFPM2 PVR DNAAF10 AQP1 CCK TMEM176A TNFRSF21 CXCL5 IER3 IL33R HMGA2 SERPINE1 ELL2 RRM2 PLSCR1 CHRNB1 HIVEP2 TNFAIP3 FOSL1 PTGS2 PKIA C3 TMEM176B CXCL1 BNC1
Column: NIHMS1541229-supplement-4.csv--RhoC_Up
Caption: lines. To more quantitively analyze this phenotype we generated a “Melanocyte Lineage” gene signature (**Table S3**)

Genes (70): ACKR3 NR4A1 CD55 CXCL5 NGEF CCL5 CAVIN2 TNFRSF21 ORC1 C3 CCN2 CHRNB1 EREG GJA1 RBM38 PA2G4 TNC BNC1 CDC6 RRM2 PTGS2 PRC1 ACTA1 AQP1 RRP12 ZFPM2 DUSP9 CD93 TNFAIP3 DNA2 CD44 IER3 PKIA FHL1 HELLS IL33R GMNN HIVEP2 NHP2 CCL7 PLAUR SINHCAF NFKBIZ CXCL10 DUSP1 SERPINE1 HMGA2 ECT2 DNAAF10 MSLN CCK ASF1B CXCL1 AURKA EPHA2 RABGGTA ELL2 MTM1 ADORA2B TMEM176A PLSCR1 CCL2 TMEM176B CCN1 PVR PDLIM1 MCM3 RRM1 THBD FOSL1
Column: NIHMS1541229-supplement-4.csv--RhoAC_Merged_Up
Caption: lines. To more quantitively analyze this phenotype we generated a “Melanocyte Lineage” gene signature (**Table S3**)

Genes (29): PMEL CITED1 SLC45A2 KIT EDN3 DDT BLOC1S6 HPS6 HPS4 CTNS SOX10 MREG MC1R TYR MEF2C MITF LRRC72 GLI3 OCA2 USP13 RAB27A DCT MYO5A EDNRB ASIP LRMDA TYRP1 TRPC1 BCL2
Column: NIHMS1541229-supplement-4.csv--Melanocyte_Identity
Caption: lines. To more quantitively analyze this phenotype we generated a “Melanocyte Lineage” gene signature (**Table S3**)

Genes (156): STYX NFIX RAB12 MOGAT1 CASP8AP2 ZFHX4 IPO7 POLE3 IKBKG IRS1 SYT9 RNF103 GBP2 SPAG5 RPS24 CDCA8 ACSL4 KIF23 AHNAK NOP53 SNX10 BRWD3 ARHGAP5 TOP2A KIF20A MKI67 IGF2BP1 TPM1 ATF7IP SPRED1 OAS3 CCNB1 NUSAP1 PRKCQ SOCS3 ID2 PI4K2B CAVIN2 YES1 WAC RGS2 TTK ICAM2 CENPA PLK1 SRSF1 RACGAP1 SMC4 SH3BGR MIA3 TIA1 PRPF39 MXD3 UBA7 EPHA3 PDE4B DOCK10 PBK ARMC8 SH3BGRL PRICKLE1 BMF RO60 LUC7L2 BIRC5 GPM6A RABEP1 STMN1 ADAMTSL4 ANKMY2 BRCA1 CDCA5 CENPF TK1 IFI44 PRKG2 MASP1 MSN ABAT PPP1R12A ARID4A HNRNPDL KIF2C PSMB8 KLF15 CCNB2 TTC14 MYL9 PPM1D UBE2C MGLL SORBS1 EHD4 SSRP1 PDE1C SMC2 TROAP HAPLN1 GSTA2 GPNMB LDLR KIF22 VWF CDC20 RRM2 FAR1 CSF1 CPEB4 ZBP1 CCN4 ZMYND8 STARD8 SMO AURKB PIK3CA HTATSF1 IVD ATRX CDKN3 PURA HMMR AHR YTHDF3 ETNK1 HELLS NUF2 AURKA CCNF DUT GBP4 MCM3 ST3GAL6 NEK2 SNX5 FNBP4 ACBD5 AXL TPX2 MNDA DTX3L PLAA PHLDB2 DAB2 BUB1 KIF11 PRP4K BICD1 EIF2S2 BRD8 PAK3 SSNA1 CASP7 HNRNPU MX1 TRIM25 CCK
Column: NIHMS1541229-supplement-4.csv--MRTF_Target_Genes
Caption: lines. To more quantitively analyze this phenotype we generated a “Melanocyte Lineage” gene signature (**Table S3**)

Genes (57): GAS6 SGK1 GADD45B ANKRD1 HEXB TK1 TGM2 TSPAN3 ITGB2 BICC1 DAB2 SCHIP1 DDAH1 CCN2 ITGB5 FSCN1 CAVIN2 FLNA PDLIM2 COL4A3 PMP22 SLIT2 AXL HMMR DLC1 TGFB2 TNS1 SHCBP1 PHGDH ETV5 SH2D4A ASAP1 GLS FGF2 GGH ECT2 NDRG1 CDC20 CCN1 AGFG2 FSTL1 BIRC5 DUSP1 STMN1 CDKN2C SERPINE1 MARCKS EMP2 LHFPL6 CRIM1 AMOTL2 TNNT2 CENPF THBS1 MDFIC TOP2A DUT
Column: NIHMS1541229-supplement-4.csv--CORDENONSI_YAP_CONSERVED_SIGNATURE
Caption: lines. To more quantitively analyze this phenotype we generated a “Melanocyte Lineage” gene signature (**Table S3**)

Paper: PMC7024013
